Paper: PMC8121678
Gene lists read by software from the paper's tables and supplementary files (Rummagene). Names were converted to human gene symbols, whatever the organism studied; row order is not kept.

Column: ijn-16-3241.nxml--Genes
Caption: evaluated by the quantification cycle method. The primers used in RT-qPCR are shown in **Table 1**  Primers for PCR ReactionGAPDHReverseBcl-2BaxINF-γTNF-αCD86CD80IL-2PD-L1sPD1
Genes (6): BCL2 CD274 CD80 CD86 GAPDH IL2
